Gene lists read by software from the paper's tables and supplementary files (Rummagene). Names were converted to human gene symbols, whatever the organism studied; row order is not kept.

Genes (47): ACE, ACE2, ADAMTS4, ADORA3, AKR1B1, AKR1C2, ALB, APP, CA1, CA12, CA2, CA4, CA7, CA9, CASP3, ESR1, F10, F7, FYN, GART, GRM2, HCAR2, IGFBP3, KDM4C, KDR, MAPK8, MME, MMP1, MMP12, MMP13, MMP2, MMP3, MMP9, PIM1, PRKCA, ROCK2, SELE, SELL, SELP, SLC28A2, SLC29A1, SLC5A1, SLC5A2, SLC6A2, SRC, TTR, TYMS
Column: ECAM2022-8954035.nxml--Target
Caption: tools, comprising SwissTargetPrediction, HERB, and TargetNet databases. As a result, 100 (Table 2), 33 (**Table 3**)  Potential molecular targets of salvianolic acid A by the HERB databaseBCL2L11FOXO3PIK3CAPIK3CBPIK3CDPIK3CGAKT1TAGLNNFKB1CDK5DCXBDNFBCL2CDK5R1CTNNB1GSK3BMTORHMOX1NFE2L2MAPK14ALOX5PTGS2IL6NOS2TNF

Genes (46): ABL1, ADK, AGTR1, AKR1B10, AMPD2, AMPD3, AURKA, BTK, C3AR1, CA13, CA14, CA5A, CA5B, CA6, CASP1, DHFR, DHODH, ECE1, EGFR, EPHA2, ERBB2, F3, FGFR1, GALK1, HMGCR, HSP90AB1, IMPDH1, LCK, LDHA, LDHB, MAP3K9, MMP10, MMP8, PADI1, PADI2, PADI3, PADI4, PTGDR2, SLC28A3, SLC5A4, SRD5A1, TDP1, THRA, THRB, TYR, YARS1
Column: ECAM2022-8954035.nxml--Target_1

Genes (25): AKT1, ALOX5, BCL2, BCL2L11, BDNF, CDK5, CDK5R1, CTNNB1, DCX, FOXO3, GSK3B, HMOX1, IL6, MAPK14, MTOR, NFE2L2, NFKB1, NOS2, PIK3CA, PIK3CB, PIK3CD, PIK3CG, PTGS2, TAGLN, TNF
Column: ECAM2022-8954035.nxml--Target_name

Paper: PMC9556248
